Paper: PMC8531388
Gene lists read by software from the paper's tables and supplementary files (Rummagene). Names were converted to human gene symbols, whatever the organism studied; row order is not kept.

Column: 41598_2021_368_MOESM1_ESM.xlsx-Table-S6-Gene_Symbol
Caption: In reality, this is not true. As shown in the Supplementary Information (SI) Tables **S1**  Supplementary Information 1
Genes (89): CDK6 CDK4 PDGFRA STK11 SETDB1 BMPR1A ABL2 EGFR ACSL6 ERG KIT PMS2 ERBB4 RHOH FGFR3 BRAF WRN BUB1B CDK12 DDR2 MAP3K1 NTRK3 BCL10 CIITA ERBB2 BTK FHIT FES CHEK2 PRKAR1A POLD1 ATIC GNAQ DDX10 EPHA7 FGFR2 SEPTIN6 MAP2K4 JAK3 ABL1 JAK1 NTRK1 RHOA KRAS ACVR1 GNA11 GNAS ERBB3 SYK MAP3K13 MAP2K1 MAP2K2 JAK2 TGFBR2 PTK6 DICER1 FGFR4 TEC KDR DDX5 HRAS FGFR1 ARHGAP5 ARAF SEPTIN5 ALK NRAS EPHA3 MLLT11 CSF1R MET FLT4 ERCC3 FLT3 RAD51B RET EZH2 POT1 RAC1 CHD2 PDGFRB PIM1 ACVR2A AR MSH6 RAD17 SEPTIN9 KIF5B ITK

Column: 41598_2021_368_MOESM1_ESM.xlsx-Table-S7-Gene_Symbol
Caption: In reality, this is not true. As shown in the Supplementary Information (SI) Tables **S1**  Supplementary Information 1
Genes (7): NR4A3 PPP6C AR FGFR2 SF3B1 PPP2R1A FGFR1

Column: 41598_2021_368_MOESM1_ESM.xlsx-Table-S8-Gene_Name
Caption: In reality, this is not true. As shown in the Supplementary Information (SI) Tables **S1**  Supplementary Information 1
Genes (82): ZMYM2 MYC LZTR1 FGFR1 CREB3L2 PER1 NUMA1 TNFRSF14 HLA-A DDB2 APC SGK1 TRRAP FES GATA2 TSC1 CDK4 RHOH SEPTIN9 TPM4 RALGDS PWWP2A CSF3R NCKIPSD BCOR CTCF EZR RBM10 ACVR1 DDX5 SEPTIN6 SMARCB1 POLE ARHGEF10L MLLT10 BRD3 WAS IDH2 VHL PTPN13 EPAS1 ATRX JAK3 ATP1A1 ASXL1 NF2 LMO2 PDE4DIP NDRG1 PML SFRP4 CD74 POU2AF1 CALR NAB2 TET2 LMNA PLCG1 JUN NOTCH2 CANT1 BAP1 LCP1 SPECC1 NFATC2 AXIN2 TRIP11 MLH1 CHD4 RPL10 MAP3K13 BCL3 ZRSR2 NBN BCR EED YWHAE TGFBR2 TMPRSS2 ID3 AFF4 XPC
